Paper: PMC5502767
Source: Rummagene, which extracts columns of genes from supplementary tables. Genes are given as human symbols even where the study used another organism, and not in the table's order.

Column: v1.xml-Table_1-Primer
Genes (5): RPS26, MIF, IL6, IL10, CSF2
